Paper: PMC12584050
Gene lists read by software from the paper's tables and supplementary files (Rummagene). Names were converted to human gene symbols, whatever the organism studied; row order is not kept.

Column: v1.xml-Table_1-Gene_Name
Genes (15): DSG1 EMSY DSP PPL SPINK5 IL18 FLG CAPN14 SEMA3F SMAD3 TGFBR1 TSLP IKBKB IL13 HIF1A
